Paper: PMC6251916
Source: Rummagene, which extracts columns of genes from supplementary tables. Genes are given as human symbols even where the study used another organism, and not in the table's order.

Column: 41598_2018_Article_35602.nxml--pg_ml
Genes (8): IL15 IL10 CXCL10 CCL4 IL4 CCL5 CCL2 IL6
